Paper: PMC12510654
Gene lists read by software from the paper's tables and supplementary files (Rummagene). Names were converted to human gene symbols, whatever the organism studied; row order is not kept.

Column: ppat.1013497.s006.pdf-0-KIR_Gene
Genes (12): KIR2DL1 KIR2DL2 KIR2DL3 KIR2DS1 KIR2DS2 KIR2DS3 KIR2DS4 KIR2DS5 KIR3DL1 KIR3DL2 KIR3DL3 KIR3DS1
